Source: Rummagene, which extracts columns of genes from supplementary tables. Genes are given as human symbols even where the study used another organism, and not in the table's order.

Genes (18): ACTMAP ATXN7L3B DNMT1 DUT HNRNPLL LINS1 MOV10 PSPC1 RAB8A SKA2 SUGP2 TAPBP TENT2 TRIM26 TRIM5 ZNF227 ZNF267 ZNF317
Column: oncotarget-08-38399-s003.docx-0-ARID2
Caption: symbols and direction of regulation (up or downregulation) for these genes is included in **Supplementary Table 2**

Genes (18): BRIP1 CASP4 CD47 CGAS CHAF1B FUT8 GCA GSAP IQCB1 LRIG3 PKP4 RAPH1 RFX5 TCF20 TMEM143 TRIAP1 ZNF222 ZNF618
Column: oncotarget-08-38399-s003.docx-0-ANKRD32
Caption: symbols and direction of regulation (up or downregulation) for these genes is included in **Supplementary Table 2**

Genes (18): AEN ANKRD24 APOBEC3F ARHGEF3 ATP2C1 B2M BAX CTSC HIP1R PAQR4 PRPS2 RANBP6 RCN1 SPATA13 TAP2 TIGAR TRIM22 TRIM24
Column: oncotarget-08-38399-s003.docx-0-P2RY11
Caption: symbols and direction of regulation (up or downregulation) for these genes is included in **Supplementary Table 2**

Genes (16): APOL3 APOL6 ATP2A1 BBC3 CD101 CD40 DPY19L1 ETV7 IRF1 ITGAE RNF213 SAMHD1 SESN1 SESN2 TAP1 UBE2L6
Column: oncotarget-08-38399-s003.docx-0-PAQR6
Caption: symbols and direction of regulation (up or downregulation) for these genes is included in **Supplementary Table 2**

Genes (16): ATF5 CCR5 DDB2 ENC1 FHDC1 GPX2 HOXC4 IL18R1 IRAK3 KLRK1 LAP3 NECTIN1 NECTIN4 PTPN22 RCL1 STAT1
Column: oncotarget-08-38399-s003.docx-0-FDXR
Caption: symbols and direction of regulation (up or downregulation) for these genes is included in **Supplementary Table 2**

Genes (14): APOBEC3H CCL5 CD244 CIITA FAS HAPLN3 MDM2 PLCH1 PRF1 PRKCQ SLC9A7 SYNE2 USP30 XCL2
Column: oncotarget-08-38399-s003.docx-0-GPR171
Caption: symbols and direction of regulation (up or downregulation) for these genes is included in **Supplementary Table 2**

Genes (12): CD8A CXCR6 FCRL6 GZMA GZMH HS3ST1 KIR3DL2 MANEAL OR2I1 RUFY4 SLAMF7 TCAP
Column: oncotarget-08-38399-s003.docx-0-GBP1
Caption: symbols and direction of regulation (up or downregulation) for these genes is included in **Supplementary Table 2**

Genes (15): ALDH3A1 AMH AZGP1 CD38 COL22A1 CX3CL1 CYSLTR2 FASLG GZMB JAK2 MSX2 POU2AF3 SPTSSB SUCNR1 SYCE2
Column: oncotarget-08-38399-s003.docx-0-RP11-834C11_4
Caption: symbols and direction of regulation (up or downregulation) for these genes is included in **Supplementary Table 2**

Genes (13): ABCA12 CD274 CXCL11 CXCL9 DAPL1 GBP5 KCNJ15 LEMD1 SLC28A3 SLC6A14 SOX2 WARS1 ZNF683
Column: oncotarget-08-38399-s003.docx-0-GBP4
Caption: symbols and direction of regulation (up or downregulation) for these genes is included in **Supplementary Table 2**

Genes (11): A4GNT BPIFB1 CAMK2N2 CXCL10 DLGAP1 IDO1 IFNG NEB RTBDN SLC26A9 SUSD4
Column: oncotarget-08-38399-s003.docx-0-IGHV3-66
Caption: symbols and direction of regulation (up or downregulation) for these genes is included in **Supplementary Table 2**

Genes (71): ABTB3 B3GNT8 B4GALNT1 BAIAP3 BBS5 BCAS4 BCL2L10 BDKRB1 BEND6 BEST4 BEX1 BEX2 BHMT BMP3 BMP7 BNIP3 BOLA3 BRSK2 C11orf86 C12orf56 C1QTNF3 C1orf115 C2CD4B C4BPB C7orf57 C8G CA1 CA7 CABP4 CABYR CACNB4 CACNG4 CADM2 CADPS CAMK2B CAMKK1 CAPN9 CAPS CASQ1 CAV2 CCL14 CCNJL CD109 CDH17 CDHR2 CDIP1 CDX1 CDX2 CELF4 CES4A CFAP20DC CFAP300 CHADL CHGA CHGB CHP2 CHST5 CHST6 CIART CIB2 CISD1 CITED1 CKB CKMT1B CLMB CPLANE1 ERICH4 MALRD1 MTURN NICOL1 SPMIP6
Column: oncotarget-08-38399-s003.docx-1-B3GALNT1
Caption: symbols and direction of regulation (up or downregulation) for these genes is included in **Supplementary Table 2**

Genes (57): CCNP CLCN1 CLDN15 CLDN3 CLDN6 CLEC2L CLGN CLPSL2 CNDP1 CNTFR CRABP1 CRAT CRHR2 CRIP3 CRLF1 CSAG1 CSAG2 CSAG3 CSPG5 CT83 CTF1 CTSF CYP2W1 CYP4F2 DACH1 DACT2 DBN1 DENND2C DEPDC7 DLX3 DLX6 DMRTA2 DPP4 DRC1 DRD2 DRGX DTNA DUOX1 DUOX2 DUOXA2 DUSP23 DUSP9 ECHDC2 EEF1A2 EGFR EGR4 ELOVL4 EN2 ENTPD8 EPHX3 EPHX4 EREG ERVMER34-1 ESPN ESPNL ESYT3 ETNK2
Column: oncotarget-08-38399-s003.docx-1-CKMT2
Caption: symbols and direction of regulation (up or downregulation) for these genes is included in **Supplementary Table 2**

Genes (69): BRINP3 C1QTNF12 ENTREP2 F10 F12 F7 FABP1 FABP2 FAH FAIM FAM131C FAM171A2 FAM178B FAM222A FAM229B FAM3B FAM86B1 FAM90A1 FAXC FBLL1 FBP2 FBXL2 FBXO2 FBXO27 FBXO44 FEV FKBP10 FNDC4 FOXD1 FOXL2 FOXP2 FRMD1 FSCN1 FSTL5 FTCD FUOM FZD9 G0S2 GABRQ GABRR1 GALNT14 GALNT15 GALNT8 GDPD2 GFRA3 GGACT GJB5 GNAI1 GNG4 GNGT1 GPR158 GPR37L1 GPR63 GREB1 GREB1L GRIA3 GRID2 GRIP1 GUCY2C HCN2 HEPH HMGCS2 HOMER2 LRRC75B MACROH2A2 NALF2 PRXL2A SACK1A TENT5B
Column: oncotarget-08-38399-s003.docx-1-EVX1
Caption: symbols and direction of regulation (up or downregulation) for these genes is included in **Supplementary Table 2**

Genes (56): CEP126 CFAP92 HOXA11 HOXA2 HOXA5 HOXA9 HOXC10 HOXC12 HOXC8 HOXD10 HPN HTR1D HTR2C HYLS1 IFNLR1 IGF2BP1 IGFALS IGFBP1 IGSF23 INHA INSM1 ITLN1 JPH3 KBTBD12 KCNB2 KCNF1 KCNG1 KCNG3 KCNH8 KCNIP3 KCNJ12 KCNK15 KCNK6 KCNK9 KCNMB3 KCNQ4 KCNS1 KCP KHDRBS3 KIF26A KLF7 KLHL35 KLK1 KLK10 KLK12 KLK13 KLRG2 KRT7 LANCL3 LARP6 LDLRAD3 LIPC PLAAT1 PLPPR1 SHISAL1 SPACA6
Column: oncotarget-08-38399-s003.docx-1-HOXA10
Caption: symbols and direction of regulation (up or downregulation) for these genes is included in **Supplementary Table 2**

Genes (73): AFDN ASPNAT DNAAF11 IRAG1 LRRC43 LRRC7 LRRN1 LRRN4 LRRTM1 LTK LY6K M1AP MAGEA2 MAMSTR MAP10 MAP1LC3A MAP6D1 MAP7D2 MAPK15 MAPK8IP1 MAPRE3 MCOLN3 MEP1A MEP1B MESP1 MESP2 MFAP3L MFSD6L MIB2 MLF1 MLYCD MME MMP24 MOCS1 MOK MS4A15 MSI1 MT1A MT1H MTNR1A MUC12 MUC2 MXRA7 MYADML2 MYO18B MYO3A MYO7B MYOM3 NAALADL1 NAGS NANOS3 NAT2 NAT8 NDNF NDP NECAB1 NETO2 NEU4 NEURL2 NHLRC1 NINL NKD2 NKX2-5 NMB NMNAT2 NOL3 NOVA1 NPM2 NPPC NPW NRIP3 NSMF NTF3
Column: oncotarget-08-38399-s003.docx-1-LRRC34
Caption: symbols and direction of regulation (up or downregulation) for these genes is included in **Supplementary Table 2**

Genes (73): CAVIN3 CIMAP3 OBSL1 OCA2 OSBP2 OSBPL6 OXGR1 OXT PAH PANX2 PAQR5 PAX6 PCDHA11 PCDHA13 PCDHAC1 PCDHAC2 PCDHB2 PCDHGA10 PCLO PCSK1N PDLIM4 PEG10 PF4 PFN2 PI15 PITX2 PIWIL1 PKIA PLA2G12B PLA2R1 PLAG1 PLIN2 PLOD2 PNMA6A PNMT PNPLA3 PON3 POPDC3 POTEF POTEI POU6F2 PPIC PPIE PPP1R14A PPP1R14D PPP1R1B PPP1R3C PPP1R3G PRAME PRAP1 PRKAA2 PRKAG2 PRLR PROC PRPH PRSS21 PRSS51 PTGS2 PTPRN PYGO1 QPRT RAB34 RAB36 RAB3B RAB6B RAC3 RANBP17 RASGEF1A RASSF8 RBP4 RCOR2 REEP6 RET
Column: oncotarget-08-38399-s003.docx-1-NXPE2
Caption: symbols and direction of regulation (up or downregulation) for these genes is included in **Supplementary Table 2**

Genes (67): RPRM RSPO4 RXFP4 RYR3 S100A1 SATB2 SBF2 SBK3 SCIN SCN2A SCN3B SCN5A SCNN1A SCRN1 SEMA3D SERP2 SERTAD4 SEZ6 SGSM1 SHISA2 SHISA3 SI SLC10A4 SLC13A2 SLC16A10 SLC16A14 SLC16A9 SLC1A7 SLC22A3 SLC25A21 SLC29A4 SLC30A10 SLC35D3 SLC36A4 SLC38A4 SLC3A1 SLC46A1 SLC4A3 SLC51B SLC5A12 SLC6A20 SLC6A7 SLC6A8 SLC7A4 SLC7A9 SMC1B SMIM1 SNAP25 SNTA1 SOHLH2 SOWAHA SPDYC SPEF2 SRPK3 SRPX SST SSUH2 STAC STK32C STMN3 SULT1A2 SULT4A1 SYCE1L SYN3 SYT1 SYT7 TBX10
Column: oncotarget-08-38399-s003.docx-1-RP11-98G7_1
Caption: symbols and direction of regulation (up or downregulation) for these genes is included in **Supplementary Table 2**

Genes (70): CATSPERZ CCN5 CCN6 CFAP46 PIP4P2 TDRD5 TEX15 TF TFAP2C TFAP2E TFR2 THNSL2 TIMP4 TLCD5 TM4SF20 TM6SF2 TMEM117 TMEM132B TMEM151A TMEM179 TMEM220 TMEM229A TMEM236 TMEM52 TMEM61 TMEM65 TNFRSF11B TNNC1 TNNC2 TPBG TPD52L1 TPM2 TREML2 TRIM54 TRPC7 TRPM6 TTLL2 TTLL7 TUBAL3 TUBB4A TUBB6 TXNRD3 UBXN10 UCHL1 ULBP2 ULK2 UPK1B UPK3A VANGL2 VWDE WASF3 WDR72 WIPF3 WNK2 WNK4 WNT11 WNT16 WNT7B XPNPEP2 YBX2 ZG16 ZIC5 ZNF114 ZNF185 ZNF385C ZNF470 ZNF503 ZNF530 ZNF718 ZSCAN31
Column: oncotarget-08-38399-s003.docx-1-TCF7L1
Caption: symbols and direction of regulation (up or downregulation) for these genes is included in **Supplementary Table 2**

Paper: PMC5503541
